Source: Rummagene, which extracts columns of genes from supplementary tables. Genes are given as human symbols even where the study used another organism, and not in the table's order.

Genes (13): FASN, FOXO1, G6PC1, GAPDH, GCKR, GYS2, HNF4A, IRS1, IRS2, PCK1, PKLR, PPARG, PYGL
Column: pone.0045824.s005.docx-0-Gene
Caption: RT-PCR. GAPDH and beta-actin were used as controls. Primers for RT-PCR are listed in **Table S2**  Primers used for the RT-PCR analysis of gene expression in HepG2 and L-02 cell lines. (DOCX)  Click here for additional data file

Paper: PMC3447760
